Paper: PMC12757368
Gene lists read by software from the paper's tables and supplementary files (Rummagene). Names were converted to human gene symbols, whatever the organism studied; row order is not kept.

Column: Table1.xlsx-Table_S4-Table_S4_Genes_corresponding_to_DMRs_of_the_model
Genes (150): LY6E, EPSTI1, RUNX1, NR4A1, PAG1, S100A12, RAPGEF5, IRAK3, CAV2, BST2, PDE7A, FAR2, TRIM25, PDE2A, EXT1, SAMD4A, AXL, NF1, IFITM3, KLF2, MYH10, CSNK1G3, CCR7, SH2D1B, LDB1, ANLN, CD53, ANKRD11, CROCC, BRCA2, PDZD4, KIF26A, DCAF4L2, IFIT3, CISH, TAGAP, MARCKS, ZNF792, NLRC5, C11orf21, E2F7, TRIM69, EMD, BAIAP2, ARL4C, ATN1, NDUFV1, DOCK4, VAMP2, DEPDC1B, EAF2, BTN3A3, STAG2, ITGB2, TMEM140, CACNA1D, ISG15, OAS1, PLSCR1, TSHZ2, ABCA1, AXIN1, STAT1, FFAR2, AGRN, LPCAT1, NDRG2, FMNL3, LIN54, IRF9, PARP9, IFITM1, EVI2B, PLEKHG3, ZNF395, EPC1, RABGAP1L, NCF2, OPLAH, TBX10, IFI44L, PIP, ALOX5, CD58, PARP14, TP53INP2, IFI44, DLG4, FBLN2, NUDT8, PLXNC1, SALL2, ATG7, ZNF331, WIPF1, A2M, BANP, TSPAN32, AMPD2, DHX58, FMNL2, OAS2, IQCB1, ADCY9, GANAB, MX1, TRAPPC5, CENPV, KLRG1, PTPRK, FBXO6, CPEB4, TYMS, DNHD1, E2F3, CMPK2, COL13A1, PAK4, LPP, DTX3L, RETN, APBA2, EZH2, IFT172, FYN, IL10, VIPR2, SMURF1, ECHS1, SVIL, ACADVL, PKP3, SIGLEC10, AUTS2, KIAA0753, LOXHD1, B2M, SLPI, MATCAP2, IRF7, IFIT1, CRLF3, PPP1R15A, LYN, STRA6, SORBS3, PTPRN2, CIMAP1B, SLC15A4, ADAR
